Paper: PMC10097071
Gene lists read by software from the paper's tables and supplementary files (Rummagene). Names were converted to human gene symbols, whatever the organism studied; row order is not kept.

Column: BRB3-13-e2955-s001.xlsx-Psoriasis_EFO_0000676-Mapped_gene
Caption: sclerosis (scleroderma), and Sjogren's syndrome, for genetic linkage investigation with any psychiatric disease (Table **S1**)  Table S1. Genetic variants, linkage disequilibrium data, and genetic haplotypes with all the included genes, for the diseases analyzed in this study  Click here for additional data file
Genes (177): IKZF1, DAG1, CREM, ITPRID1, TNFRSF14, TCF7L2, KCNH7, SLC39A11, PLCL2, GNA12, NKD1, ZMIZ1, BPTF, ERAP2, CAMK2G, QTRT1, ETS1, SMAD3, BTD, CPEB4, IFNLR1, POLI, SIRAL2, RPS6KB1, FCGR2A, ATG16L1, CS, PRKCQ, SUOX, RAD50, IFNGR2, GCKR, STX1B, IL12B, ERN1, ADGRL2, CFL1, CDKAL1, MFN2, LRRK2, NOS2, C17orf67, IL19, NR5A2, SLC9A8, ALDH2, PRDM1, AP5B1, IL10, TRIB1, ZFYVE16, ANKRD55, THADA, BLOC1S2, GPR35, STAT3, ITGAL, SPATA31C2, ADCY7, KCNJ11, HIPK1, PARK7, AIM2, TNFRSF1A, NOD2, GATD3, RORC, KLRC1, ACTA2, TSPAN14, TRAF3IP2, TLR4, TNFSF15, OSTM1, GPR160, TNFAIP3, ASAP2, PUS10, RNF145, UQCR10, OSMR, ACO1, IL2RA, NOTCH1, FTO, BBS7, IL18R1, PLAU, INAVA, ABHD5, HDAC7, PRKCB, ANTXR2, CARD14, JAZF1, RDX, RUNX1, ZPBP2, CARD9, IL27, IFIH1, STK11, SLIT3, SP140, GLYAT, RASIP1, CD40, PTPRN2, DENND1B, KSR1, CD226, BSN, GUCY1A1, FIBP, C1orf141, MUC22, SBNO2, NDFIP1, SCRN1, UBE2L3, FUT2, SPHK2, COG6, RNF114, ZNF831, STAT2, IRGM, LRRC43, EXOC2, SPATA2, RPS26, RMI2, PTPN2, KPRP, AHR, TTC33, NXPE1, ATXN2, ZGLP1, RIC8B, IL1R1, TNIP1, MST1, BACH2, TYK2, DAP, CAVIN1, TRIM65, HLA-C, PRORP, ELMO1, KLF13, CASR, ADCY3, KPLCE, BANK1, RAVER1, IKBKE, SETD1A, TMC1, PTPN22, IL6R, UBASH3A, KEAP1, SKAP2, FBXL19, PDE4A, ERAP1, NFKB1, AGK, MYT1L, RUNX3, GAL3ST2, SPMIP7, CD6, SLC60A2, IL23R
